Paper: PMC9271745 (part 4 of 11)
Source: Rummagene, which extracts columns of genes from supplementary tables. Genes are given as human symbols even where the study used another organism, and not in the table's order.

Column: Table_1.xlsx-AD-Unnamed_38
Caption: gene cluster containing the gene or process of interest can be extracted from the **Supplementary Data**  Click here for additional data file
Genes (2114): ABCA10, ABCA2, ABCA4, ABCA8, ABCA9, ABCB5, ABCB8, ABCC8, ABCC9, ABCD4, ABCG5, ABCG8, ABITRAM, ABTB2, ACHE, ACKR3, ACRV1, ADAM11, ADAM22, ADAM23, ADAM33, ADCY1, ADCY2, ADCY3, ADCY4, ADCY5, ADCY6, ADCY7, ADCY8, ADCY9, ADCYAP1, ADCYAP1R1, ADD1, ADD2, ADD3, ADGRA1, ADGRB2, ADGRB3, ADGRF3, ADGRL1, ADGRL2, ADGRL3, ADGRL4, ADGRV1, ADM, ADM5, ADNP2, ADO, ADORA1, ADORA2B, ADORA3, ADPRHL1, ADRA1A, ADRA1B, ADRA1D, ADRA2A, ADRA2B, ADRA2C, ADRB1, ADRB2, AFAP1L1, AGAP3, AGRP, AGT, AKAP1, AKAP10, AKAP11, AKAP12, AKAP13, AKAP14, AKAP19, AKAP5, AKAP6, AKAP7, AKAP8, AKAP9, ALX3, AMER2, AMER3, AMIGO1, AMN1, AMZ1, AMZ2, ANK2, ANK3, ANKFN1, ANKH, ANKRD24, ANKRD29, ANKRD34A, ANKRD34C, ANKRD53, ANKRD7, ANKS1B, ANKS4B, ANO1, ANO10, ANO2, ANO3, ANO5, ANO6, ANO7, APBA1, APBA2, APBA3, APBB2, APBB3, APLNR, APLP1, AQP1, AQP11, AQP4, AQP6, AQP8, ARC, ARFGEF3, ARHGAP26, ARHGEF9, ARLN, ARMC5, ARMCX1, ARMCX2, ARMCX3, ARMCX4, ARMH4, ARPP21, ARRB1, ARRB2, ARRDC3, ARRDC4, ARX, ASIC1, ASIC2, ASIC3, ASIC4, ASIP, ASPH, ASTN1, ASTN2, ATCAY, ATP10A, ATP12A, ATP13A3, ATP13A4, ATP1A1, ATP1A2, ATP1A3, ATP1A4, ATP1B1, ATP1B2, ATP1B3, ATP2A1, ATP2A2, ATP2A3, ATP2B1, ATP2B2, ATP2B3, ATP2B4, ATP2C1, ATP2C2, ATRN, ATRNL1, AVPI1, BASP1, BCAS1, BCDIN3D, BDKRB2, BEGAIN, BEND2, BEND5, BEST1, BEST3, BEST4, BEX5, BLCAP, BNC2, BRI3BP, BRINP1, BRINP2, BRINP3, BSN, BTBD9, BTNL8, C11orf21, C11orf71, C11orf87, C11orf96, C12orf43, C14orf119, C17orf58, C19orf81, C1QL1, C1QL2, C1QTNF1, C1orf141, C1orf198, C1orf87, C21orf58, C21orf91, C22orf23, C22orf42, C2CD2, C2CD2L, C2CD4C, C2orf80, C2orf81, C3orf52, C3orf62, C3orf70, C5orf47, C6orf132, C6orf141, CA10, CA11, CA12, CA13, CA14, CA2, CA3, CA4, CA7, CA8, CABP1, CABP4, CABP5, CACHD1, CACNA1A, CACNA1B, CACNA1C, CACNA1D, CACNA1E, CACNA1F, CACNA1G, CACNA1H, CACNA1I, CACNA2D1, CACNA2D2, CACNA2D3, CACNB1, CACNB2, CACNB3, CACNB4, CACNG1, CACNG2, CACNG3, CACNG4, CACNG5, CACNG6, CACNG7, CACNG8, CADM1, CADM2, CADM3, CADM4, CADPS, CADPS2, CALB1, CALB2, CALCB, CALCR, CALCRL, CALHM1, CALHM2, CALM1, CALM2, CALM3, CALN1, CALY, CAMK1, CAMK1G, CAMK2A, CAMK2B, CAMK2D, CAMK2G, CAMK2N1, CAMK2N2, CAMKV, CAPN10, CAPS2, CARTPT, CASK, CASKIN1, CASQ1, CASQ2, CATSPER2, CATSPERD, CATSPERG, CAV2, CAV3, CBARP, CBLN1, CBLN2, CBLN3, CBLN4, CCDC102B, CCDC117, CCDC141, CCDC15, CCDC152, CCDC154, CCDC159, CCDC160, CCDC17, CCDC170, CCDC171, CCDC177, CCDC178, CCDC191, CCDC51, CCDC57, CCDC62, CCDC71, CCDC82, CCDC85A, CCDC88B, CCK, CCKBR, CCSER1, CCSER2, CDADC1, CDAN1, CDH22, CDH23, CDHR5, CDK5R2, CDKL5, CDV3, CELF3, CELF4, CEMIP, CEND1, CEP112, CFAP157, CFAP418, CFAP74, CGA, CHADL, CHGA, CHGB, CHL1, CHODL, CHP1, CHP2, CHRM1, CHRM2, CHRM3, CHRM4, CHRM5, CHRNA3, CHRNA4, CHRNA5, CHRNA6, CHRNA7, CHRNB1, CHRNB2, CHRNB3, CHRNB4, CHRNE, CHST8, CHURC1, CIB2, CIMAP1D, CIZ1, CLCN2, CLCN3, CLCN4, CLCN5, CLDN17, CLEC2L, CLIC2, CLIC4, CLIC5, CLIC6, CLRN3, CLSTN1, CLSTN2, CLSTN3, CLVS2, CMBL, CMKLR2, CNBD2, CNFN, CNGA3, CNGA4, CNGB1, CNGB3, CNNM1, CNNM2, CNNM3, CNNM4, CNP, CNR1, CNR2, CNTN1, CNTN2, CNTN3, CNTN4, CNTN5, CNTN6, CNTNAP1, CNTNAP2, CNTNAP3, CNTNAP3B, CNTNAP4, CNTNAP5, COCH, CORIN, CPA3, CPA4, CPAMD8, CPE, CPED1, CPLX1, CPLX2, CPNE1, CPNE4, CPNE5, CPNE6, CPNE7, CPNE8, CPNE9, CPQ, CRACD, CRAMP1, CRB1, CREG2, CRH, CRHBP, CRHR1, CRHR2, CRIM1, CRIPT, CRISPLD1, CRTAC1, CRTC3, CRX, CRYBA2, CRYM, CSMD1, CSMD2, CSMD3, CSN3, CSRNP3, CTNS, CTXN1, CTXN3, CYSLTR2, CYYR1, DAPK1, DCDC1, DCDC2B, DCLK1, DCT, DCX, DIRAS1, DIRAS2, DIRAS3, DISC1, DLEU7, DLG1, DLG2, DLG3, DLG4, DLGAP1, DLGAP2, DLGAP3, DLGAP4, DLK1, DMRTA2, DMTN, DNAJC14, DNAJC27, DNAJC5, DNER, DOC2A, DOC2B, DOP1B, DPP10, DPP6, DRAM2, DRD2, DRD3, DRD4, DRD5, DRICH1, DRP2, DTNA, DTNB, DUSP29, DZANK1, EBPL, ECE2, EDN1, EDN3, EDNRA, EDNRB, EFCAB12, EFCAB3, EFHB, EFHD1, ELAVL3, ELAVL4, ELFN1, ELFN2, EML5, EML6, EMP2, ENHO, ENPP2, ENPP5, ENTREP2, EPB41, EPB41L1, EPB41L2, EPB41L3, EPB41L5, EPS8L2, ERC1, ERC2, ERICH3, ERMN, ESYT1, ESYT2, ESYT3, EVA1C, EYS, F2R, FAABTP, FADS6, FAIM2, FAM107A, FAM110A, FAM120C, FAM124A, FAM131A, FAM135B, FAM13C, FAM151A, FAM151B, FAM161A, FAM163A, FAM163B, FAM171A1, FAM171B, FAM174C, FAM185A, FAM229B, FAM241B, FAM43B, FAM47A, FAM50B, FAM76A, FAM78A, FAM81A, FAM89B, FANCD2OS, FAT2, FBXO33, FER1L5, FERRY3, FEZ1, FEZ2, FFAR4, FGF12, FIBIN, FIZ1, FKBP1A, FKBP1B, FNDC3A, FNDC9, FREM3, FRMD3, FRMD5, FRMD7, FRMPD1, FRMPD4, FRRS1L, FSCN2, FSTL5, FXYD1, FXYD5, FXYD6, FXYD7, GABBR1, GABBR2, GABRA1, GABRA2, GABRA3, GABRA4, GABRA5, GABRA6, GABRB1, GABRB2, GABRB3, GABRD, GABRE, GABRG1, GABRG2, GABRG3, GABRR1, GAD1, GAD2, GAL, GALR1, GAP43, GARNL3, GATD1, GCA, GCGR, GDAP1L1, GEM, GFAP, GHRHR, GHRL, GIPC2, GIPR, GJA4, GJB2, GJB5, GJB6, GJC1, GJD4, GKAP1, GLDN, GLOD5, GLP2R, GLRA2, GLRA3, GLRB, GLT1D1, GML, GNA11, GNA12, GNA13, GNA14, GNA15, GNAI1, GNAI2, GNAI3, GNAL, GNAO1, GNAQ, GNAS, GNAZ, GNB1, GNB2, GNB3, GNB4, GNB5, GNG11, GNG12, GNG13, GNG2, GNG3, GNG4, GNG5, GNG7, GNRH1, GNRHR, GPALPP1, GPANK1, GPBAR1, GPBP1L1, GPER1, GPHA2, GPHN, GPM6A, GPM6B, GPR107, GPR108, GPR12, GPR132, GPR135, GPR137, GPR137B, GPR137C, GPR143, GPR146, GPR15, GPR153, GPR155, GPR157, GPR158, GPR15LG, GPR160, GPR162, GPR171, GPR173, GPR176, GPR180, GPR20, GPR22, GPR26, GPR27, GPR3, GPR37, GPR37L1, GPR39, GPR4, GPR45, GPR52, GPR6, GPR61, GPR63, GPR68, GPR75, GPR82, GPR83, GPR85, GPR87, GPR88, GPRASP1, GPRASP2, GPRC5A, GPRC5B, GPRC5C, GPRC6A, GPRIN1, GPRIN2, GPRIN3, GPSM1, GPSM2, GPSM3, GRAMD1A, GRAMD1B, GRAMD1C, GRAMD2B, GRIA1, GRIA2, GRIA3, GRIA4, GRID1, GRIK1, GRIK2, GRIK3, GRIK4, GRIK5, GRIN1, GRIN2A, GRIN2B, GRIN2C, GRIN2D, GRIN3A, GRIP1, GRIP2, GRIPAP1, GRK2, GRK3, GRK4, GRK5, GRK6, GRM1, GRM2, GRM3, GRM4, GRM5, GRM6, GRM7, GRM8, GRP, GSG1L, GUCA1A, GUCA1B, GUCA1C, HAPLN2, HAPLN4, HCAR1, HCN1, HCN2, HCN3, HCN4, HCRTR2, HDC, HECTD2, HEPACAM, HEPN1, HHATL, HIGD1B, HMGXB3, HOMER1, HOMER2, HOMER3, HPCA, HPCAL1, HPCAL4, HRC, HRH1, HRH2, HRH3, HRH4, HS1BP3, HTR1A, HTR1B, HTR1D, HTR1F, HTR2A, HTR2C, HTR3A, HTR3B, HTR4, HTR5A, HTR6, HTR7, HUNK, HVCN1, HYKK, IER5L, IFI27L2, IGDCC4, IGLON5, IGSF1, IGSF11, IGSF21, IGSF9B, IL1RAPL1, IL1RAPL2, IMMP2L, IMPG1, INA, INKA2, INSL3, IQSEC1, IQSEC2, IQSEC3, IRX5, ISLR2, ITPR1, ITPR2, ITPR3, JAKMIP2, JAKMIP3, JHY, JPH1, JPH2, JPH3, JRK, JSRP1, KANK3, KCNA1, KCNA2, KCNA4, KCNAB1, KCNAB2, KCNAB3, KCNB1, KCNB2, KCNC1, KCNC2, KCNC3, KCNC4, KCND1, KCND2, KCND3, KCNE2, KCNE3, KCNE4, KCNF1, KCNG1, KCNG2, KCNG3, KCNH1, KCNH2, KCNH3, KCNH4, KCNH5, KCNH6, KCNH7, KCNH8, KCNIP1, KCNIP2, KCNIP3, KCNIP4, KCNJ10, KCNJ11, KCNJ12, KCNJ13, KCNJ14, KCNJ15, KCNJ16, KCNJ2, KCNJ3, KCNJ4, KCNJ6, KCNJ8, KCNJ9, KCNK1, KCNK12, KCNK17, KCNK2, KCNK3, KCNK4, KCNK6, KCNK7, KCNK9, KCNMA1, KCNMB1, KCNMB2, KCNMB3, KCNMB4, KCNN1, KCNN2, KCNN3, KCNN4, KCNQ1, KCNQ2, KCNQ3, KCNQ4, KCNQ5, KCNS1, KCNS2, KCNS3, KCNT1, KCNT2, KCNU1, KCNV1, KCNV2, KCTD12, KCTD15, KCTD16, KCTD3, KCTD4, KCTD8, KCTD9, KIAA0232, KIAA0825, KIAA1191, KIAA1210, KIAA1549L, KIAA1586, KIAA1671, KIAA1755, KIAA1958, KIF1A, KIF5A, KIF5C, KIRREL3, KLHL1, KLHL32, LAMP5, LANCL1, LANCL3, LCN15, LDLRAD3, LDOC1, LGALSL, LGI1, LGI2, LGI3, LGI4, LHB, LHCGR, LHFPL3, LHFPL4, LHFPL7, LIN7A, LIN7B, LIN7C, LINGO2, LINS1, LIPH, LNX1, LNX2, LONRF2, LOXHD1, LPAR1, LPAR2, LPAR3, LPAR4, LPAR5, LPAR6, LRFN1, LRFN2, LRFN3, LRFN4, LRFN5, LRIT3, LRP1B, LRRC1, LRRC10B, LRRC2, LRRC20, LRRC24, LRRC25, LRRC3B, LRRC4, LRRC40, LRRC4B, LRRC4C, LRRC52, LRRC55, LRRC61, LRRC7, LRRC73, LRRC75B, LRRC8A, LRRC8B, LRRC8D, LRRN1, LRRN2, LRRN3, LRRTM1, LRRTM2, LRRTM3, LRRTM4, LRTM1, LRTM2, LSAMP, LUZP2, LXN, LY6G5C, LY6G6C, LY6H, LYLDT1, LYNX1, LYPD1, LYPD4, LYPD5, LYPD6, LYPD6B, LYPD8, LZTS1, LZTS3, MAGEA8, MAGEE2, MAGEL2, MALRD1, MAP1B, MAP2, MAP6, MAP7D2, MAPT, MARCKS, MARVELD1, MAS1, MAST2, MATCAP2, MBLAC2, MBP, MC1R, MCHR2, MCOLN1, MCTP1, MCTP2, MDGA1, MDGA2, MEGF11, MEGF8, MEST, MGRN1, MID1IP1, MIDN, MIMS1, MIPOL1, MMD2, MNMIP1, MOBP, MOSMO, MOXD1, MPDZ, MPP1, MPP2, MPP3, MPP4, MPP7, MPPED1, MPZ, MRAP2, MRGPRX2, MRGPRX4, MRS2, MSANTD2, MSANTD3, MT3, MTCL1, MTCL2, MXRA8, MYADML2, MYCBP, MYO15A, MYO16, MYO1H, MYO3B, MYO6, MYO7A, MYO7B, MYOF, N4BP2, N4BP3, NAALAD2, NAALADL2, NALCN, NALF1, NAP1L5, NAV1, NBEA, NCDN, NCKAP5L, NCS1, NDN, NDNF, NDRG4, NECAB1, NECAB2, NECAB3, NEFH, NEFL, NEFM, NEGR1, NELL1, NELL2, NETO1, NETO2, NEUROD6, NFASC, NFAT5, NGB, NHERF1, NHS, NIM1K, NIPA2, NIPAL3, NKAIN1, NKAIN2, NKAIN3, NKAIN4, NLGN1, NLGN2, NLGN3, NLGN4X, NMB, NMS, NMT1, NMU, NMUR2, NNAT, NOL4, NOS1, NOS1AP, NOS3, NPAP1, NPB, NPFFR1, NPPA, NPPB, NPR3, NPTN, NPTX1, NPTX2, NPTXR, NPW, NPY, NPY2R, NPY5R, NR2E3, NRCAM, NRGN, NRL, NRN1, NRSN2, NRXN1, NRXN2, NRXN3, NSG1, NSMF, NTM, NTNG1, NTNG2, NTSR1, NTSR2, NUCB2, NWD2, NXN, NXPH1, NXPH2, NYX, OCA2, OLFM1, OLFM2, OLFM3, OLFML1, OLFML2A, OPALIN, OPCML, OPHN1, OPN3, OPN4, OPN5, OPRK1, OPRL1, OPRM1, OR10A5, OR10H3, OR1C1, OR1D2, OR1G1, OR1I1, OR1J2, OR2B3, OR2C1, OR2L13, OR2W3, OR3A3, OR4D1, OR4D2, OR4N2, OR51B2, OR51B5, OR51E1, OR51E2, OR51I1, OR5P2, OR7A10, OR7A17, OR7A5, OR9Q1, ORAI1, ORAI2, ORAI3, OSBPL5, OSGIN2, OSTM1, OTOA, OTOF, OTOGL, OTOR, OTOS, OXER1, OXGR1, OXR1, OXSR1, OXTR, P2RX1, P2RX4, P2RX5, P2RX6, P2RX7, P2RY1, P2RY10, P2RY11, P2RY12, P2RY14, P2RY6, PABPC1L2B, PACSIN1, PALD1, PALM, PALM2AKAP2, PAM, PAMR1, PANX1, PANX2, PAQR4, PARM1, PCDH1, PCDH10, PCDH15, PCDH17, PCDH18, PCDH19, PCLO, PCNX2, PCP4, PCP4L1, PCSK1, PCSK1N, PCSK2, PCSK6, PCYOX1L, PDCL, PDE4A, PDE4B, PDE4D, PDE4DIP, PDE6A, PDE6B, PDE6C, PDE6H, PDZD7, PDZRN4, PEG10, PEG3, PENK, PGLYRP4, PGPEP1, PHF11, PHLDA1, PHLDA2, PHYHIP, PICK1, PIEZO2, PINLYP, PIRT, PITPNC1, PITPNM1, PITPNM2, PITPNM3, PKD1, PKD1L2, PKD1L3, PKD2L2, PKHD1L1, PKIA, PKIB, PLAAT5, PLAC8L1, PLAGL1, PLCB1, PLCB2, PLCL1, PLCXD2, PLEKHA1, PLEKHA2, PLEKHA4, PLEKHB1, PLEKHB2, PLEKHG1, PLEKHG3, PLEKHH3, PLLP, PLN, PLP1, PLP2, PLSCR4, PM20D1, PMP2, PNKD, PNMA1, PNMA2, PNMA3, PNMA5, PNMA6A, PNMA8A, PNMT, PNOC, POMC, POPDC1, POPDC2, POPDC3, PPDPF, PPEF2, PPFIA1, PPFIA2, PPFIA3, PPFIA4, PPFIBP1, PPFIBP2, PPP1R14C, PPP1R17, PPP1R1B, PPP1R1C, PPP1R26, PRKACA, PRKACB, PRKACG, PRKAR1A, PRKAR1B, PRKAR2A, PRKAR2B, PRKCA, PRKCB, PRKCG, PRKCH, PRKG1, PRKG2, PRKX, PROKR2, PROP1, PROSER1, PROSER2, PROX2, PRPH, PRPH2, PRR18, PRRG1, PRRT1, PRRT2, PRRT3, PRSS12, PRSS21, PRTG, PRUNE2, PSD2, PSD3, PSKH1, PTCHD1, PTER, PTGER1, PTGER2, PTGER3, PTGER4, PTGFR, PTGIR, PTGR2, PTH1R, PTH2, PTH2R, PTHLH, PTP4A1, PTP4A2, PTPRD, PTPRN, PTPRN2, PTPRS, PTPRT, PTRH1, PVALB, PWWP3B, PXK, PXYLP1, PYY, QPCTL, QTMAN, RAB3A, RAB3B, RAB3C, RAI2, RAMP1, RAMP2, RAMP3, RANBP3L, RANGRF, RAP1GAP2, RAPGEF3, RAPGEF4, RASD2, RASGEF1A, RASGRF1, RASGRF2, RASGRP2, RASGRP3, RASGRP4, RASL10B, RASL11B, RAX2, RBFOX1, RBFOX3, RBMS3, RCBTB1, RCBTB2, RCN2, RCVRN, RELL1, RELL2, RELT, REM2, RERG, RFTN2, RGR, RGS1, RGS10, RGS11, RGS12, RGS14, RGS16, RGS17, RGS18, RGS19, RGS2, RGS20, RGS22, RGS3, RGS4, RGS5, RGS6, RGS7, RGS7BP, RGS8, RGS9, RGS9BP, RGSL1, RHCG, RHO, RIC3, RIC8A, RIC8B, RIIAD1, RIMBP2, RIMS1, RIMS2, RIMS3, RIMS4, RIT2, RLBP1, RLIG1, RNF112, RNF133, RNF149, RNF157, RNF180, RNF207, RNF217, RNF24, RNFT2, RNPEPL1, ROM1, ROPN1B, RP9, RPE65, RPH3A, RPH3AL, RPRM, RPRML, RPS6KL1, RRH, RTL5, RTL6, RTL8C, RTP1, RUFY3, RUNDC3B, RXFP1, RYR1, RYR2, RYR3, S100A5, S100B, S1PR2, S1PR3, S1PR5, SAAL1, SACS, SAG, SAMD11, SARAF, SBK1, SCAMP1, SCAMP5, SCG2, SCG3, SCG5, SCGN, SCML4, SCN10A, SCN11A, SCN1A, SCN1B, SCN2A, SCN2B, SCN3A, SCN3B, SCN4A, SCN4B, SCN5A, SCN7A, SCN8A, SCN9A, SCNM1, SCNN1A, SCNN1D, SCNN1G, SCOC, SCP2D1, SCRG1, SCRT1, SCT, SDF4, SEC14L5, SERGEF, SERTM1, SESTD1, SEZ6, SEZ6L, SEZ6L2, SGCB, SGCD, SGCE, SGCG, SGCZ, SH2D5, SHANK1, SHANK2, SHISA3, SHISA4, SHISA5, SHISA6, SHISA7, SHISA8, SHISA9, SHISAL1, SHROOM1, SHTN1, SIMC1, SIPA1L1, SIRPB2, SLC10A3, SLC10A4, SLC12A1, SLC12A2, SLC12A4, SLC12A5, SLC12A6, SLC12A7, SLC12A9, SLC13A5, SLC14A2, SLC15A4, SLC16A6, SLC17A2, SLC17A6, SLC17A7, SLC17A9, SLC18A1, SLC18A2, SLC18B1, SLC1A1, SLC1A2, SLC1A3, SLC20A1, SLC20A2, SLC22A14, SLC22A17, SLC24A1, SLC24A2, SLC24A3, SLC24A5, SLC25A14, SLC25A18, SLC25A21, SLC25A22, SLC25A29, SLC25A30, SLC25A34, SLC25A40, SLC26A1, SLC26A11, SLC26A3, SLC26A4, SLC26A5, SLC26A6, SLC26A7, SLC26A9, SLC2A6, SLC32A1, SLC34A1, SLC34A3, SLC35F1, SLC35F2, SLC35F3, SLC35G1, SLC35G2, SLC37A2, SLC41A1, SLC41A2, SLC41A3, SLC44A5, SLC45A2, SLC45A4, SLC4A10, SLC4A2, SLC4A3, SLC4A4, SLC4A5, SLC4A7, SLC4A8, SLC4A9, SLC5A3, SLC5A5, SLC66A1, SLC66A2, SLC67A1, SLC6A1, SLC6A11, SLC6A12, SLC6A13, SLC6A17, SLC6A6, SLC6A7, SLC6A9, SLC8A1, SLC8A2, SLC8A3, SLC8B1, SLC9A1, SLC9A2, SLC9A3, SLC9A5, SLC9A6, SLC9A7, SLC9A8, SLC9A9, SLC9B1, SLC9B2, SLC9D1, SLCO5A1, SLITRK1, SLITRK2, SLITRK3, SLITRK5, SLN, SMAGP, SMIM19, SMIM7, SMO, SMPDL3A, SMR3A, SNAP25, SNAP91, SNCB, SNCG, SNED1, SNPH, SNTA1, SNTB1, SNTB2, SNTG1, SNTG2, SNX19, SOHLH1, SORCS3, SOWAHA, SOWAHB, SPARCL1, SPHKAP, SPIN3, SPIN4, SPRYD7, SPTAN1, SPTBN4, SPX, SRCIN1, SRI, SSPN, SST, SSTR1, SSTR2, SSTR4, ST18, ST7L, ST8SIA4, STAC3, STC1, STH, STIM1, STIM2, STK17B, STK32A, STK39, STMN2, STMN4, STMP1, STOM, STOML1, STOML3, STRC, STUM, STX1A, STXBP1, SUCNR1, SULT4A1, SV2A, SV2B, SYBU, SYDE1, SYDE2, SYN1, SYN2, SYN3, SYNDIG1, SYNDIG1L, SYNGAP1, SYNGR1, SYNGR3, SYNGR4, SYNPR, SYP, SYPL2, SYT1, SYT10, SYT11, SYT12, SYT13, SYT14, SYT15, SYT16, SYT17, SYT2, SYT3, SYT4, SYT5, SYT6, SYT7, SYT9, TAC1, TAC3, TAC4, TACR1, TACR2, TAFA1, TAFA2, TAGLN3, TANC1, TANC2, TAS1R1, TAS1R2, TAS2R10, TAS2R13, TAS2R14, TAS2R16, TAS2R3, TAS2R39, TAS2R4, TAS2R40, TAS2R5, TAS2R9, TAX1BP3, TBATA, TBX19, TCAF1, TCAF2, TCEAL1, TCEAL2, TCEAL3, TCEAL4, TCEAL5, TCEAL6, TCEAL7, TCEAL8, TCTA, TECTA, TECTB, TENM1, TENM2, TENM3, TENM4, TEX2, TEX26, TEX261, TH, THAP1, THEM6, TINAGL1, TLCD5, TM6SF1, TMBIM4, TMC1, TMC2, TMC5, TMCC3, TMEM106A, TMEM106B, TMEM106C, TMEM117, TMEM120A, TMEM125, TMEM128, TMEM130, TMEM132B, TMEM132C, TMEM132D, TMEM134, TMEM141, TMEM145, TMEM14A, TMEM150C, TMEM151A, TMEM151B, TMEM158, TMEM160, TMEM163, TMEM168, TMEM169, TMEM171, TMEM175, TMEM178A, TMEM178B, TMEM179, TMEM179B, TMEM18, TMEM181, TMEM182, TMEM185A, TMEM185B, TMEM200A, TMEM203, TMEM205, TMEM212, TMEM217, TMEM220, TMEM221, TMEM229B, TMEM235, TMEM243, TMEM25, TMEM255B, TMEM263, TMEM268, TMEM35A, TMEM38A, TMEM40, TMEM44, TMEM45B, TMEM47, TMEM59L, TMEM60, TMEM63B, TMEM65, TMEM68, TMEM69, TMEM72, TMEM87A, TMEM91, TMEM98, TMIE, TMPRSS3, TMTC1, TNNI3K, TOR2A, TPBG, TPCN1, TPCN2, TPH1, TPO, TPPP, TPRA1, TPRN, TPSG1, TRAK2, TRAM2, TRANK1, TRDN, TRH, TRHDE, TRHR, TRIM4, TRIM47, TRIM58, TRIOBP, TRPC1, TRPC3, TRPC4, TRPC5, TRPC6, TRPM1, TRPM2, TRPM3, TRPM4, TRPM6, TRPM7, TRPM8, TRPV1, TRPV2, TRPV3, TRPV5, TRPV6, TSACC, TSHR, TSPAN16, TSPAN7, TSPOAP1, TTBK1, TTC16, TTC29, TTC39B, TTC9, TTF2, TTLL10, TTLL7, TTPA, TTYH1, TTYH2, TTYH3, TUB, TYR, TYRP1, UCN, UCN3, UHMK1, ULK4, UMAD1, UNC13A, UNC13B, UNC13C, UNC79, UNC80, USH1C, USH1G, USH2A, UTS2B, VAT1, VAT1L, VEPH1, VEZT, VGF, VIP, VIPR1, VIPR2, VOPP1, VRTN, VSNL1, VSTM2A, VSTM2B, VSTM2L, VSTM5, VWA7, VWC2, VWC2L, WDR20, WDR49, WDR64, WFS1, WHRN, WNK1, WNK2, WNK3, WNK4, WSCD2, XKR4, XKR7, XKRX, XPR1, ZBBX, ZBTB1, ZBTB11, ZBTB20, ZBTB40, ZBTB5, ZBTB7C, ZC3H12C, ZCCHC12, ZDBF2, ZDHHC11, ZDHHC11B, ZDHHC13, ZDHHC15, ZDHHC17, ZDHHC18, ZDHHC2, ZDHHC21, ZDHHC22, ZDHHC23, ZDHHC3, ZDHHC4, ZDHHC8, ZFAT, ZFHX3, ZFP14, ZFP28, ZIC4, ZIM2, ZMAT4, ZNF107, ZNF12, ZNF124, ZNF133, ZNF140, ZNF154, ZNF20, ZNF211, ZNF221, ZNF225, ZNF235, ZNF251, ZNF257, ZNF260, ZNF264, ZNF28, ZNF287, ZNF3, ZNF331, ZNF333, ZNF345, ZNF354B, ZNF365, ZNF382, ZNF385B, ZNF385C, ZNF385D, ZNF407, ZNF41, ZNF416, ZNF419, ZNF426, ZNF449, ZNF454, ZNF484, ZNF500, ZNF510, ZNF513, ZNF536, ZNF540, ZNF549, ZNF563, ZNF566, ZNF577, ZNF580, ZNF594, ZNF606, ZNF608, ZNF610, ZNF614, ZNF649, ZNF652, ZNF665, ZNF667, ZNF669, ZNF671, ZNF674, ZNF684, ZNF708, ZNF710, ZNF714, ZNF727, ZNF77, ZNF774, ZNF785, ZNF804A, ZNF804B, ZNF805, ZNF808, ZNF831, ZNF844, ZNF852, ZSCAN2, ZSWIM1

Column: Table_1.xlsx-AD-Unnamed_40
Caption: gene cluster containing the gene or process of interest can be extracted from the **Supplementary Data**  Click here for additional data file
Genes (730): ACTL8, ACTR10, ACTR1A, ACTR1B, ACTRT3, ADAM20, ADAM29, ADGB, ADTRP, AGA, AGAP4, AGBL4, AGBL5, AGTPBP1, AHI1, AKTIP, ALMS1, ANKDD1A, ANKRD36B, ANKRD55, ANKS3, ANKS6, ANKUB1, ARL13A, ARL13B, ARL3, ARL6, ARMC2, ARMC3, ARMC6, ARMC7, ARMC8, ARMCX5, ATMIN, ATXN10, B9D1, B9D2, BBIP1, BBOF1, BBS12, BBS2, BBS4, BBS5, BBS7, BBS9, BICD1, BICD2, BICDL1, BICDL2, BIVM, BMERB1, C11orf86, C12orf76, C16orf46, C18orf54, C1QTNF7, C1orf115, C20orf96, C2CD3, C4orf33, C6orf118, C7orf57, C9orf40, CABYR, CAMSAP1, CAPG, CAPN15, CAPSL, CAPZA1, CAPZA2, CAPZB, CARF, CASKIN2, CATIP, CC2D1B, CC2D2A, CC2D2B, CCDC110, CCDC112, CCDC120, CCDC125, CCDC126, CCDC13, CCDC134, CCDC138, CCDC14, CCDC146, CCDC149, CCDC150, CCDC172, CCDC18, CCDC181, CCDC182, CCDC183, CCDC184, CCDC28B, CCDC34, CCDC38, CCDC39, CCDC40, CCDC50, CCDC60, CCDC61, CCDC63, CCDC66, CCDC7, CCDC70, CCDC74A, CCDC77, CCDC78, CCDC81, CCDC9, CCP110, CCSAP, CDC42EP2, CDC42EP3, CDC42EP4, CDC42EP5, CDIP1, CDKL1, CDKL4, CEP104, CEP120, CEP126, CEP128, CEP131, CEP135, CEP15, CEP152, CEP164, CEP170, CEP192, CEP250, CEP290, CEP295, CEP350, CEP41, CEP44, CEP63, CEP72, CEP76, CEP78, CEP83, CEP85, CEP89, CEP95, CEP97, CES4A, CFAP100, CFAP107, CFAP119, CFAP126, CFAP144, CFAP161, CFAP184, CFAP20, CFAP210, CFAP221, CFAP263, CFAP298, CFAP300, CFAP36, CFAP43, CFAP44, CFAP45, CFAP46, CFAP52, CFAP53, CFAP54, CFAP57, CFAP58, CFAP61, CFAP69, CFAP70, CFAP73, CFAP77, CFAP90, CFAP96, CIMAP1A, CIMAP3, CIMIP2B, CLIP1, CLIP4, CLXN, CMTM3, CMTM4, CMTM5, CMTM6, CMTM7, CMTM8, CNTLN, CNTRL, CNTROB, COA8, CPXM2, CRISP1, CROCC, CSPP1, CSTPP1, CYB5D1, CYS1, DBNDD1, DCTN1, DCTN2, DCTN3, DCTN4, DCTN5, DCTN6, DEF8, DEMA1, DNAAF1, DNAAF2, DNAAF3, DNAAF5, DNAH1, DNAH10, DNAH11, DNAH12, DNAH14, DNAH17, DNAH2, DNAH3, DNAH6, DNAH7, DNAH8, DNAH9, DNAI1, DNAI2, DNAL1, DNAL4, DNALI1, DORIP1, DPCD, DRC1, DRC10, DRC11, DRC2, DRC4, DRC5, DRC7, DRC8, DRC9, DYNC1H1, DYNC1I1, DYNC1I2, DYNC1LI1, DYNC1LI2, DYNC2H1, DYNC2LI1, DYNLL1, DYNLL2, DYNLRB1, DYNLRB2, DYNLT1, DYNLT3, EFCAB11, EFCAB6, EFCAB7, EFHC1, EFHC2, EGFL6, EML1, EML2, ENKD1, ENKUR, ENOX1, ENOX2, EPB41L4A, ERMARD, EVC, EVC2, FAIM, FAM153A, FAM161B, FAM171A2, FAM174A, FAM186B, FAM193B, FAM216A, FAM217A, FAM219A, FAM24B, FAM53A, FAM53B, FAM78B, FANK1, FATE1, FBF1, FGD2, FHAD1, FHL3, FHL5, FLYWCH2, FMR1NB, FOXJ1, FREY1, FRMD8, FSCN3, FSIP1, FSIP2, FUZ, GARIN2, GAS2L1, GAS2L2, GASK1A, GID4, GID8, GLIPR1L2, GLIS2, GPR161, GPR19, HAP1, HDHD3, HEATR4, HEMGN, HIC2, HOOK1, HOOK2, HOOK3, HSBP1L1, HSF2BP, HYDIN, HYLS1, IFT122, IFT140, IFT172, IFT20, IFT22, IFT25, IFT27, IFT38, IFT43, IFT46, IFT52, IFT54, IFT56, IFT57, IFT70A, IFT74, IFT80, IFT81, IFT88, INSYN2B, INTU, INVS, IQCB1, IQCE, IQUB, JRKL, KBTBD11, KIAA0513, KIAA0586, KIAA0753, KIAA1328, KIF17, KIF1B, KIF1C, KIF26A, KIF3A, KIF3B, KIF3C, KIF5B, KIF7, KIFAP3, KIFBP, KIZ, KLC1, KLC2, KLC3, KLC4, KLHL36, KRABD3, KRABD5, KTN1, LCA5, LEMD2, LHFPL6, LIAT1, LIPI, LRRC19, LRRC23, LRRC34, LRRC42, LRRC45, LRRC49, LRRC56, LRRC71, LRRCC1, LRRIQ1, LURAP1L, LYG2, LYSMD3, LZTFL1, M1AP, MAEA, MAK, MAP3K19, MAPKBP1, MCHR1, MEA1, MEIG1, MKKS, MKLN1, MKS1, MNS1, MOSPD1, MRGPRX3, MROH6, MROH9, MTMR10, MTPN, MYCBPAP, MYNN, NDE1, NDEL1, NEK1, NEK10, NEK11, NEK4, NEK5, NEK8, NEURL4, NICN1, NIN, NINL, NIPSNAP3B, NKAPL, NME5, NPHP1, NPHP3, NPHP4, NR3C2, NUDCD1, NUDCD2, NUDCD3, ODF2, ODF2L, OFD1, OGFR, OLFML2B, OSCP1, OVGP1, PACRG, PACRGL, PAFAH1B1, PCM1, PCNT, PDAP1, PHTF2, PIBF1, PIERCE1, PIH1D2, PITHD1, PKD2, PKDREJ, PKHD1, PLEKHO1, PLEKHO2, POC1B, POC5, PPP1R21, PPP1R37, PRADC1, PRG3, PRSS50, PRSS54, QRICH1, QRICH2, RAB18, RAB23, RAB3GAP1, RAB3GAP2, RANBP10, RANBP9, RASL10A, RBM46, RBM48, RERGL, RFX2, RFX3, RIBC1, RIBC2, RIPOR3, RMND5A, RMND5B, RNF44, ROPN1L, RP2, RPGR, RPGRIP1L, RSPH1, RSPH14, RSPH3, RSPH4A, RSPH6A, RSPH9, SAMD10, SANBR, SASS6, SAXO6, SCAND1, SCAND3, SCLT1, SDCCAG8, SEC14L1, SEC14L4, SEPTIN1, SEPTIN10, SEPTIN11, SEPTIN3, SEPTIN6, SEPTIN7, SEPTIN8, SEPTIN9, SFT2D1, SH3BGRL2, SHISA2, SLC25A42, SLC25A43, SLC35D4, SLC35F4, SLC38A12, SLFNL1, SNTN, SPA17, SPACA3, SPACA9, SPAG1, SPAG16, SPAG17, SPAG6, SPAG8, SPATA17, SPATA18, SPATA20, SPATA3, SPATA33, SPATA4, SPATA45, SPATA46, SPATA6, SPATA7, SPATA9, SPATC1L, SPATS2, SPEF2, SPESP1, SPICE1, SPMAP2, SPMIP4, SPMIP6, SPMIP8, SPRYD3, SSX2IP, SSX3, STK32B, STK36, STMN3, STPG1, STPG2, SUSD1, TANGO6, TBC1D31, TBC1D32, TBCA, TBCB, TBCC, TBCD, TBCEL, TCAIM, TCP11L1, TCP11L2, TCTN1, TCTN2, TCTN3, TEKT1, TEKT2, TEKT3, TEX9, TMCO2, TMEM107, TMEM108, TMEM138, TMEM161B, TMEM17, TMEM174, TMEM216, TMEM218, TMEM231, TMEM237, TMEM245, TMEM250, TMEM255A, TMEM31, TMEM67, TMEM80, TMEM94, TMPRSS5, TMPRSS9, TMX1, TOX2, TPGS1, TPGS2, TPPP3, TRIM32, TRMO, TSKS, TSSK2, TSSK3, TTBK2, TTC13, TTC21A, TTC21B, TTC23L, TTC32, TTC36, TTC39C, TTC8, TTC9C, TTL, TTLL1, TTLL11, TTLL3, TTLL4, TTLL5, TTLL6, TTLL9, TUBA1A, TUBA1B, TUBA1C, TUBA3C, TUBA3D, TUBA4A, TUBB, TUBB1, TUBB2A, TUBB2B, TUBB3, TUBB4A, TUBB4B, TUBB6, TUBE1, TULP3, TVP23C, UBALD2, UMODL1, UNC119B, VASH1, VASH2, VPS9D1, VSIG10L, VWA3A, WBP2NL, WDPCP, WDR19, WDR26, WDR27, WDR35, WDR54, WDR62, WDR90, WRAP73, WSCD1, YPEL1, YPEL4, YPEL5, ZAN, ZFHX2, ZFP30, ZKSCAN1, ZKSCAN2, ZKSCAN3, ZKSCAN7, ZKSCAN8, ZMYND12, ZMYND19, ZNF117, ZNF135, ZNF165, ZNF174, ZNF19, ZNF197, ZNF202, ZNF213, ZNF222, ZNF232, ZNF24, ZNF248, ZNF26, ZNF266, ZNF337, ZNF394, ZNF396, ZNF397, ZNF418, ZNF43, ZNF442, ZNF444, ZNF445, ZNF446, ZNF461, ZNF483, ZNF496, ZNF519, ZNF586, ZNF587B, ZNF626, ZNF662, ZNF678, ZNF682, ZNF696, ZNF721, ZNF738, ZNF835, ZNF880, ZNF90, ZP3, ZPBP, ZSCAN1, ZSCAN16, ZSCAN18, ZSCAN20, ZSCAN21, ZSCAN22, ZSCAN23, ZSCAN26, ZSCAN29, ZSCAN31, ZSCAN32, ZSCAN9
